Gene lists read by software from the paper's tables and supplementary files (Rummagene). Names were converted to human gene symbols, whatever the organism studied; row order is not kept.

Genes (605): KLC1 PRMT2 SESN3 TNPO1 CST6 CAMK2N1 TMTC3 SLC7A5 FLNA PTPA POLH CKLF TENT4A GDF15 AGAP2 KYAT1 PMM2 SLC2A3 RBSN TMEM52 TDRP CGNL1 PHF2 KLHL14 RHOJ PTPRF CPLX1 ENG GRB7 MAPK8IP3 AGPS GPCPD1 DOCK10 CXCL12 SELP KLF2 SPPL2A RGS5 LMCD1 DNAJA3 ZDHHC2 VTN PEAR1 KCTD17 TNFRSF11B SLC7A1 POLG2 ASB11 IL10RB PCYT2 VSIG10 OR1N1 GNA12 RXRG TIMP3 CDC14A MAST2 LAMB2 ACKR2 HPS1 HEPH ZFHX3 SPRYD3 NQO1 MOB3A ATP10A AJM1 IFNAR1 MPP2 PPP2R2A NSD1 RAB26 COL6A5 GALNT11 PBXIP1 RRAS MAP1A TNNI2 ZNF276 LMF1 NPTX1 MYO10 ABCG2 MOBP KIAA0040 CDC37L1 FOXQ1 UNC13D ADAM32 PLXNB1 SYCE3 SPHK2 TBC1D2B CLEC11A HSPB3 KLF3 MFSD2A USP40 ANKRD60 TESK2 IGFLR1 WNT8B AGPAT1 KAT6A LPAR1 C1QL3 IGF1R CHRAC1 PNP TJAP1 TAGLN2 CCL4 CACHD1 TNNI3K IGSF5 ITGA6 BSN ATG16L2 UCN2 HES1 PRKAR2A MYO5B FGF14 SLC39A2 ANKS1B NR5A2 VAT1 KMT5A SSTR2 MORN1 ASPG VIM RAMP2 CPNE7 KLF4 AGRN ADGRL4 PARVA MYO1D NPTXR PARP4 ALG10 RAB7B SIX4 PSMC3IP PFKL POU1F1 IL6ST C4BPB PDZK1 MTHFD1L PARD3 ADGRA2 BIRC2 VWF CROT FOXA2 ANKRD23 APAF1 DDIT4 NKX6-2 PTPN2 MEGF11 CALB1 KLHL6 ZNF503 LDLRAD4 RASGRF2 SLC25A21 JAG1 CNOT10 MUSTN1 SRP72 ILF3 HSPB1 IFIT3 DLG4 SNRPN TTC14 GRIK3 SLC10A1 LPAR6 SPATS2 TRIB3 ICOS ATXN7L2 TENT5A CRIP1 CLIC4 MON2 KIAA0319 ATP11C RFC5 CSRP2 ARHGAP4 TINAGL1 MDC1 LRP5 STOM EZH1 RAP2B KDR GEM RCC2 KIAA1549L MRPL51 GMFB SNX6 TNF F11R ACER1 SLC39A1 CMTM8 TSPAN8 PRMT3 AHNAK TTI1 OPALIN NECTIN1 ATP13A5 FGFBP1 LYZ MRPL48 MFHAS1 EPRS1 ACMSD WASHC4 KRT71 CLDN5 CD8A ATP6V0A4 TMEM8B METTL22 CGGBP1 SF3B3 ASTN1 CYYR1 RFFL DISP2 MMRN2 BCAT1 LMO7 GLIS1 COBLL1 NOTCH1 BHLHE40 ANK1 HOMER1 BTBD9 TBXAS1 GPAM RAI14 ADAM15 LGALS1 SYT11 MSN P2RY14 HIGD1B BRWD1 ADAM2 PPOX H1-6 RUBCN PDF BPIFB4 FMOD HDDC3 MEGF8 SLITRK1 MRTO4 ALPK3 LAMA1 WNT11 ACAT1 FAM13C TRIM14 PRRX1 ZNF773 JAM2 CCDC191 CD8B AUTS2 DHX29 GPR50 ADAMTSL5 ITGB2 FN1 CPED1 FNDC1 PYROXD2 FNIP2 CATSPER2 CNOT12 HOXA3 PTN ELFN2 LSR GRIK4 IFIT1B MROH8 ASPN TSGA10 TNNT2 IFIT2 P4HA2 NPFFR2 NCR1 CRYM CNGA1 MED19 PPP2R3C BKGD SLC17A7 CAMK4 NSD3 S100A6 GGNBP2 DEGS2 RAB27A PNPLA8 CCNA2 NCAPD2 RPS6KA6 FMNL3 LNX2 S100A11 LAMB1 MAMDC2 HTR2A ERG P4HA1 ICE1 H1-10 NAGK MSS51 SUSD3 GABRB1 P2RY12 SLFN13 ABHD8 SLC2A1 NFATC1 WDR41 NET1 CTH ENAH SPDYA INPP5J CLIC5 PIK3C2A PPIC SOWAHA GNB1 WWTR1 KIDINS220 CADM4 GPATCH2L SEMA5A EPX KSR1 ZNF329 DNMT3B GNAT2 SMPX PFDN6 NGB SLC7A2 CSF1R SLC35A3 SLCO1C1 CDX2 TMEM204 ZNF318 CYBRD1 CSPG4 KLRC1 HLA-E MCCC1 PCDH18 SDAD1 SYT17 CAV1 PLEKHG2 PROM1 ZC3H7B EXOC3L4 DEFB119 TIE1 COLQ ALPP SOX18 SFT2D2 SRPK3 NR1H3 EGLN1 CYP2C19 CACNA1G LIN7B KCNB2 TBX3 PLXNA2 PLCE1 TGFB3 IFITM3 SRARP COX5A HELT RECQL4 ASTN2 SLC22A6 MEP1A NOP58 ACVRL1 SLC6A1 CDK5R1 STRA6 PLD4 RGR KANK3 CEBPZ MICU2 ID1 ZIC2 AMY2A NTRK1 ANXA3 HHEX AVIL STAT2 CTBP2 SGMS1 CPS1 SRF FGFR3 IGFBP7 PCBP4 OLFML2B PLIN4 PGM2L1 RBCK1 BAG6 COL4A1 GTPBP2 ADM GPR149 DEPP1 SCN1B BIRC5 SCAMP5 FZD4 PCED1A ABCC4 GJB2 ADGRF5 SOX17 RYR2 PECAM1 NIPAL2 DUSP4 ZNF282 FBXO28 GJB6 SUMF1 AFM AGL ERCC4 EMCN RAE1 CCNB1 CHRNG CDC42EP4 IFI44L RNF149 NADSYN1 F13A1 RBBP6 PFKFB3 NCS1 ADA EGFL6 CCDC184 MYL9 PIGA CCL28 ITPRID2 NKX2-3 DACH1 GSTM2 KCNIP1 SCN7A PDGFD STXBP6 ADAP1 GPLD1 OLFML3 USP2 KIF1B EGR3 GALNT7 PLXNA1 CDK9 SEMA3G GALNT10 XDH KIF20B ZC3H4 NTRK2 ABCB1 CYP2D6 PHYH R3HDM2 EMILIN2 PRR12 CDC20 KIN UIMC1 FGD5 USB1 CRP GFM2 EPS15L1 CYS1 SEL1L IBSP MEOX1 ANKS3 TNFSF12 SLC36A1 TSPAN2 MGST1 EPB41 SLC39A8 ITSN2 UBE2N ZFPM2 SMAP2 DOK2 DCLK2 EGFLAM MERTK POLD2 NUBP1 KIRREL3 CELSR2 FZD5 GLB1L TMEM131L CRIM1 CENPN LTN1 AGPAT2 SLC6A11 MELTF C14orf93 CNGA3 CLCA1 PPP1R18 AK5 ATCAY NT5C2 EGFR HTR2C C6orf118 FA2H ICAM2 CLDN11 TNFRSF4 TNRC18 GCM1 DENND4C ANKRD9 ELF2 ETS1 TIMM22 MSMB OCLN ZNF467 FHAD1 RHBDD1 PDLIM7 CNTROB RFTN1 CTCF IPO7 ADAM18 SLC40A1 IRF1 PDGFRB WDR13 ZBTB35 NFASC ZFP37 AGTPBP1 TNS1 BMAL2 GABBR2 SLC43A1 PPFIBP1 KCTD5 CEBPG KRT13 CHL1 MGP HTRA1 PLTP
Column: mp2016227x4.xlsx-Sheet1-Unnamed_3
Caption: Click here for additional data file

Genes (606): PIP5K1B EPOR SCNN1G SLC48A1 PRR5L SORBS1 TMEM68 ID3 CHD4 WDR20 PHYHD1 GRB14 MPZL1 APOD ELOVL1 GJB1 PFKFB3 DOCK6 UBR4 SAPCD2 HECTD4 FKTN HERC3 TNS3 MSMP ALB CTTNBP2 VEGFD PON2 CLDN14 ATP2A2 ARHGAP27 SDC2 TULP1 SHROOM3 COMMD9 CSPG4 CPT1A UGGT2 TMEM106C MGAT2 CSNK1A1 DMPK LRIG3 MPZ DHRS7C NECAP2 METTL3 HNF4A NPFFR2 GDAP1 CEP78 TNFSF13 SPCS1 CEP57 BMAL1 CASKIN1 SREBF1 RBM17 RAB3IP AGT GAL3ST1 DSCAM FAT1 ALDH1L1 TRAF4 LPP TBC1D23 PTGFR COBLL1 LMCD1 ZNF627 NECAP1 TBX1 SSPN SLC43A2 MYL11 NDE1 CACYBP BBS1 SEC31A RLN1 FARP1 TFPT PLCG1 GALC RETSAT PTPRD NFASC ITFG2 TYW3 IRS1 MED12 PPT1 LHFPL6 PLK4 ACSL4 ELF2 PLEKHH1 SLC22A23 XPNPEP2 FER1L5 PSAT1 ETFDH RAD52 GALNT5 SUCLG2 ITGB7 MFSD12 S1PR5 LCA5 GPS2 SCUBE1 NR2C1 TLN1 DENND2C CPT2 MXI1 PRICKLE3 OBP2A LIMS2 ABCA2 CUX1 SMAD9 SMIM22 SORD DENND4C PTRH1 PDE6H ICOS ATP8B2 CHAMP1 GOLM1 ZNRF2 CD320 GSR SDCCAG8 DHRS13 IL11RA ANGPTL6 KEAP1 SCRG1 PXYLP1 SLC22A1 PTGDS TRIM47 UCKL1 NLGN3 PSMD13 DNAI1 AEBP1 CFHR1 HNRNPLL SLC9A2 LANCL2 ACADM PRRX2 OAF NIM1K CSPP1 ZFHX3 BRK1 GLIS1 KYAT3 MAF1 DEGS2 PM20D2 SYNM GAB1 BPGM RNF8 ZNF346 TCP11 CTNNBL1 HACE1 LCAT DTWD1 DARS2 TOX FFAR2 MRPL27 SNRNP48 OCLN ABHD14B CDH17 PODNL1 ACCS LAMB2 MED23 SLC12A4 CHIC2 ABCA7 UBOX5 ACSBG1 SLC29A3 SLC13A4 CYP2S1 ANKRD42 AFG2B PPP3CB ZNF316 H2AC6 BICRA CYP4F12 LGI4 BSCL2 DERA PDCD7 BACC1 GATAD2B MGAT5B TNK2 RNF123 MATN1 GMPS LIFR NDFIP2 BRD9 RAD50 CCBE1 TATDN3 SNRPA1 NENF MYO1G HTR2A PKD2 CLCC1 PANK4 TCF21 HOOK3 EDEM2 CPM CLDN11 UBD WARS2 PTGR1 MPP3 HIRIP3 CENPU TMCO6 MRGPRF TSPYL1 PPFIA1 DECR1 WEE1 HYAL3 TPBGL CERS2 CPA2 CUEDC2 SH3GL3 SLX4IP TMEM178B MAPK3 PIK3C2A SEMA6A FURIN CHST2 FMO4 PRKDC BTD SEMA3B ACTL7B ERG PTPN11 AOX1 SYT16 PHYH RAD23B SEPSECS TGFA HELZ TMEM17 LIG1 R3HDM2 CIAO2B ATG7 ALDH6A1 KLC4 ACO2 GARRE1 ZNF519 PSMB5 GBF1 IL33R PLAAT3 DIXDC1 DRD3 EEF1G NUCB2 ARSB EGR4 SLITRK1 COG7 SLC34A1 ACSS1 C4BPB FCGRT STRA6 ALDH9A1 ABHD4 UPK2 TOPBP1 TMEM245 ENKD1 LRP1 SPACA3 STAMBP WASHC1 PRKCI MED24 DENND3 MAG GABRR1 RPE CENPT CC2D1A NRBP2 SRP54 CSAD SEMA6D GYS1 GCK HK2 RBM12B POLRMT DEPDC1B MSI2 CDCA4 LEF1 SNRPD1 TMEM141 MAOB MYH14 HDDC3 CACNA1H NFIC ARHGEF10 DHX38 HDDC2 LURAP1L TM4SF4 B9D2 KLHL2 MED20 FAM171B TUSC3 FOCAD SLC12A2 ARSA SLCO2B1 OGDH TUT1 ACY1 LETM2 GPR176 KLHL20 CHD8 DNAAF9 TAS1R3 HADH SOX4 NAP1L2 POGLUT3 BMP4 PAPPA2 CRIM1 DFFB ALDH7A1 PHLDB3 C1QTNF2 PJA1 REM1 SIRT2 DCUN1D5 HSPB7 ORAI2 DUSP15 HBP1 CHMP1B COL9A3 SMARCAL1 SLC9A9 SERINC5 FXYD3 ATG10 SPATA6 CUEDC1 IARS2 PLCD4 BCL2 RLBP1 RFC4 ENPP2 EPB41L2 KIF7 SOX10 AADAT CIB1 LARP4B WDR24 MS4A8 TIPRL SECISBP2L DIPK2A IBTK MAP4K4 TTC39B CCDC12 ATP6AP2 MYPOP ACADL MPHOSPH8 ECI1 RASGRP3 CASR PEX26 GTF2I WDR25 WNT2B EFHD1 PNLIP SLC6A3 RAB11A PSMC6 PRTFDC1 SIRPA SCARF1 CAGE1 HLA-E SEZ6L SLU7 EVA1A SIAE IFT172 LMOD3 ARHGEF18 C11orf71 G0S2 XPO5 HSPA14 DTX2 GABRP DZIP1 ACTG1 EXOC5 ZNF335 KCNQ1 ORM1 TRAF1 ITGB5 KMT5C FAH GSTM4 ACYP2 PLEKHA8 JAM3 L3MBTL2 SGF29 GCN1 TRPV6 SCIN NR2F2 ANLN TTC28 KRT19 YARS2 YBX3 CLEC1A TSPAN33 NPW YBEY BCL2L11 API5 BBS2 STXBP3 SLC6A9 PDGFRA FAXDC2 RLN3 PRR3 DDX23 YPEL1 LRP4 EVI2A NEURL3 MMP8 PLEKHG3 ATOSA DOK3 ELOVL3 CPSF3 MYRF DNAJC21 SLC45A4 TSPAN2 CHRM5 CCNF ABCC4 ALAD CYYR1 TMEM203 IL17B SLC18A2 SLC6A8 ARB2A LRBA GPR180 MTX2 EIF3K HTRA3 FCHSD1 SCN11A PDCD11 KANK1 CTNNAL1 CDK5RAP1 ZNHIT1 PCMTD2 NT5C2 SLC15A2 SLC7A2 ALDH2 ZFHX4 GTF2E1 PPIL4 CUL5 FGF18 COBL INTS4 PIERCE2 MTMR10 SCAMP4 HSD17B4 CCNI SLC25A10 DDX21 DNMBP DPY30 DDX20 USP54 SP110 ANKRD44 AP1B1 TAF7L SLC5A2 PLEC STAG3 EP400 MAPK13 GLI2 H4C16 STK11IP SVIL CACNA1A BBS9 HERC2 DGKQ YIPF7 PPAT WWTR1 GRM3 MAGEH1 CLK2 USP27X ANAPC16 ZNF395 CCDC66 DNAJB1 ZNF703 ZFYVE26 LRIF1 ZNF274 SNX19 DDX42 MRPL58 BIRC5 TXNIP CAPN8 SLC27A1 UBE3B ID1 FXYD1 ADGRA3 PSME1 SLC24A3 XPA TAF3 CDC20 TTC32 KLHL24 RIPOR2 GTF2H4 ECH1 ENTPD2 SEPTIN8 ACAD11 ZNF32 ZNF512B SLC35B3 MYO6 ZMYM4 SP1 TRIM9 AKAP7 PEX16
Column: mp2016227x2.xlsx-Sheet1-Unnamed_3
Caption: Click here for additional data file

Genes (606): SELL CMPK2 RGS1 GFAP EMC1 CLCC1 STAU2 VEGFC PDE7B VCAN NFE2 SLFN12 TMT1A MAN2A1 IFIT2 BEND6 CEP170 CSF3R CD68 UXS1 RXRG SPHK1 MEX3D C16orf90 MVK IFI35 LHX9 NMNAT1 SSUH2 HCLS1 RUNX3 LENG9 ID4 CYP8B1 ALPL MOB1B SAMD4B RAC2 SCN7A HAS2 HLA-DQA1 ID2 EPHB3 S100A11 ANTXR2 PDE4B CIZ1 TMEM121 SCUBE1 MRPL58 DPEP1 MEFV IGSF6 YTHDF2 TRPM8 XRCC6 NECAB3 CTSC NCR1 SLC38A2 RIOK2 TBXAS1 HTR1A RUSC1 IFFO2 DRAM1 TLR8 JAM3 SERPINA3 MRPL37 COLQ C10orf71 CCL3L3 UBQLN4 BRD8 NXT2 ZYX GCH1 HSH2D CAPG ACAT2 RNASEL PTTG1 ITGB7 SDS FIZ1 RASSF6 CPNE1 LARGE2 TRIM47 SCX GRN USP18 TMPRSS11D SIX4 AQP8 UBE2U SMYD4 SERPING1 OR51E2 TNK2 POU6F1 NR1D2 FLNC TTR VPS26B UPP1 ISG15 WLS ROCK1 IL4 SPSB1 MAP3K19 CLDN18 CTNNBIP1 C17orf100 C3 CXorf38 GPNMB FZD6 IL1B BBS1 MOV10 TYRO3 DBP ADORA2A ZNRF1 ANGPT4 FBLN2 CEP95 EFEMP1 PLA2G5 CD46 XYLT1 RBM47 DES C3AR1 TMEM200A C2CD3 MFN1 NLRX1 PLEK2 HTR5A KIF1A LCN2 SLC66A2 IGSF10 PTPN18 DHX58 CASP1 TSPO C4orf33 TRPT1 LILRA6 IFIH1 CPXM2 PTS CLIC4 GATA6 GFPT2 C1orf116 LIN52 PHLPP1 AMN1 EXT1 CRISPLD2 TNFRSF12A TMED1 CD14 SPINT1 CETN1 EMC9 IL1A MXD1 HOXA9 CRYZL1 GPSM3 ACSL3 CCNK BST1 NEK4 VPS16 PLAA NTAQ1 CLEC12A BICDL1 CITED2 CP METAP1D PPIC ACTG2 LUC7L2 PRKCH TOP1MT LEMD3 UBA7 ADI1 PTP4A3 PHACTR1 FAM110C IL10RA ATG3 RIPK3 TNNC2 GFRA1 RNF213 KIAA0586 PDZD2 IL2RB CMSS1 RABL2A DDC ZNF395 PYGO2 SH3GL1 PLGRKT TSPAN18 NR1D1 CBX8 CLIC2 MBD1 INSL3 CPOX SELP OSBPL5 FOXP2 OXNAD1 IRF7 NDUFB2 LYZ LSP1 ICOS TBX1 PARP12 EFNA1 CCL4 ARHGAP22 DNAAF10 KIFC3 MS4A7 BICD2 CSRNP1 APC2 WRAP73 IL6 SLC25A41 LCP1 SAE1 APBA3 GLIPR1 SIRT3 PPP1R1B LTBP4 CD300A PSMC5 F10 SLAIN1 MRPS35 RWDD3 BCL2A1 GRK6 PRDX4 CFAP298 STXBP2 C17orf58 CPA4 PIK3AP1 SFRP4 SP140 SAMHD1 RARA SNF8 LYPD8 PGLYRP1 KCNK3 GOLPH3 PAFAH1B3 FOXR1 COXFA4L3 TCERG1 PTGDR2 CKAP4 BCDIN3D FRMPD1 ALOX5AP ANGPTL4 SOX12 ASTN2 HLA-DRA WDR38 C19orf12 VCPIP1 SLC16A6 C1QA NAP1L3 SEMA3G ZKSCAN5 SELE ELAC1 GBP7 SERP1 CNNM2 VAV1 RCC2 FAM135A CASP8 PILRA RHOD ZYG11B NBN RPAP3 ILDR1 SLC30A4 TAF5 PDCD6IP SRPX2 TNIP1 VPS11 MS4A6A ETFBKMT RASA4 SPTLC2 ITGB2 ELP5 BCAS3 LCP2 IRF2BPL PAQR4 CACNA1F LRG1 CKS2 XPA ZXDB LBP CCL20 HLA-G RGMA PEX2 PPP2R1B SDC4 PRSS27 NUP42 GRIN2D SOCS3 CNTNAP1 NFAM1 UBL4A TUBG1 CA14 USP28 PARM1 NAAA TENM3 CLN8 FOSL2 FUCA2 GLS2 EMILIN2 CCRL2 HERC6 KDM8 FAH TLR1 KLF11 MYBPH AQP2 WDR1 ZBTB45 CAV2 NUDT18 FGR PEMT TFAM CFAP100 ARPC1B OAS1 NFKBIZ TOM1L1 TNFSF12 CYBB SBNO2 ACOT2 KLHL30 EMX1 ING1 PF4 KCNK2 A3GALT2 LDHAL6B ADARB1 RANGAP1 POLD2 PLAC8 LRRC75A HELZ2 RHOJ TMEM132A FAT2 APOB RDH5 PARP14 HLX CNPPD1 CD164 CCDC107 SESTD1 ETS1 GUCY2F CD86 GAL3ST1 SLC4A7 MYH3 SEMA4D PSMB8 ITPR3 IFNB1 ADGRE1 CYP20A1 FBXO27 C11orf96 THAP11 ANPEP ADRA2A CXCL11 PPP2R2D SPATA33 PKN2 BCAR3 BATF ZBP1 S100A9 PCIF1 SEC23B TGM2 AOX1 LIN54 SOAT1 RAB32 RSAD2 RHBDL3 RPL28 CLEC7A BCL3 ZFAND5 SNX21 LEO1 CD74 XIAP C3orf62 TRIB1 KGD4 STEAP4 KCNN4 GMFG PLAUR DCLK2 ODAD3 COL18A1 CTSZ COL4A1 ZSWIM8 CST7 EFHC1 TBC1D23 PTPRC TMOD1 CUX2 IFI44L TRIM25 DGKB CXCL10 SPP1 ANXA1 GCA SMIM22 NFKB2 PARVA PADI4 PGP GARNL3 IFIT3 ISG20 TTYH3 DEPP1 SOD2 ZFP37 TYROBP STX11 MAB21L1 NIM1K CSF1 SERPINB1 MRGPRX3 GPC6 FAM221B CXCL2 NCF1 LYN CHKB MIPOL1 SCAI MCM3AP TTC14 LAMC1 MS4A2 NOTCH3 ARHGAP44 XDH SLFN13 KCNMB4 FOXO1 S100A8 GNS CEP68 CD44 CXCR2 NCAPG2 GMPS SLC28A1 PPM1K GRHL1 TMEM106A CPA3 SP110 ZNF483 PTPN22 KEL PIN1 FARP2 PRDM4 SLC15A3 MSMP HLA-DRB5 TREX1 SHD LYSMD3 PPFIA3 EI24 ST7L STXBP3 PTGFR KRABD3 KCNC3 CSF2RA TUSC2 CENPW WASHC3 NFKBIA ZZEF1 TRIM37 PICALM MICAL2 MARCHF3 TNFRSF14 PLAAT1 TDP2 FZD2 CCDC97 CD8B LEPR HCK TNFAIP6 TOR1B CLBA1 GLRX2 SLC25A33 IL1RN ATP4A OBI1 OLIG3 WDR20 ANGPT2 H2BC11 GJC1 PLPP5 MAP3K8 NPVF TNFRSF1B LAMTOR4 PDE6H MAPKAPK5 CXCL13 ZNF382 PNPLA8 NCF4 SNRPD1 STAT3 ABCA1 CFI ZNF511 GNG8 MDM2 NTRK3 EBI3 CORO2A C6orf141 GTF3C4 GBP2 RDH11 COBL TYW3 PIM1 ARHGAP30 SESN3 FOLR2 TSGA13
Column: mp2016227x3.xlsx-Sheet1-Unnamed_3
Caption: Click here for additional data file

Genes (5): SNRPN CGNL1 ATP10A MELTF CLDN5
Column: mp2016227x1.docx-2-Gene_symbol
Caption: Click here for additional data file

Paper: PMC5285462
